Paper: PMC11181332
Source: Rummagene, which extracts columns of genes from supplementary tables. Genes are given as human symbols even where the study used another organism, and not in the table's order.

Column: jm4c00769_si_001.pdf-0-Unnamed_0
Genes (21): FGFR3, CSF1R, AURKB, YES1, LRRK2, FGFR1, AURKC, MAP3K9, STK16, ABL2, NTRK1, FGFR2, FLT1, FLT4, FLT3, ABL1, TEC, AURKA, DDR1, TNK2, KDR
